Paper: PMC6188135
Gene lists read by software from the paper's tables and supplementary files (Rummagene). Names were converted to human gene symbols, whatever the organism studied; row order is not kept.

Column: oncotarget-09-34229-s002.xlsx-Supplementary_Table_1-Unnamed_8
Caption: identified as statistically (p < 0.05, FDR = 0.090) differentially phosphorylated (Figure 1 and **Supplementary Table 1**)
Genes (16): BMX EGFR FER FGFR2 FLT1 FYN JAK2 KDR LCK MAP2K4 MAP3K5 MST1R PTK2 SRC SYK TEC

Column: oncotarget-09-34229-s002.xlsx-Supplementary_Table_1-Unnamed_9
Caption: identified as statistically (p < 0.05, FDR = 0.090) differentially phosphorylated (Figure 1 and **Supplementary Table 1**)
Genes (14): EGFR FES FLT1 INSR LCK MAP2K6 MAP2K7 MAP3K6 MET MST1R PTK2 RET SRC ZAP70

Column: oncotarget-09-34229-s002.xlsx-Supplementary_Table_1-Unnamed_10
Caption: identified as statistically (p < 0.05, FDR = 0.090) differentially phosphorylated (Figure 1 and **Supplementary Table 1**)
Genes (9): INSR KDR LCK MAP2K4 MERTK MET MST1R SRC SYK

Column: oncotarget-09-34229-s002.xlsx-Supplementary_Table_1-Unnamed_11
Caption: identified as statistically (p < 0.05, FDR = 0.090) differentially phosphorylated (Figure 1 and **Supplementary Table 1**)
Genes (8): INSR LYN MAP2K1 MAP2K5 MET MST1R PTK6 SRC

Column: oncotarget-09-34229-s002.xlsx-Supplementary_Table_1-Unnamed_12
Caption: identified as statistically (p < 0.05, FDR = 0.090) differentially phosphorylated (Figure 1 and **Supplementary Table 1**)
Genes (5): IGF1R JAK2 MAP2K2 MAP2K7 RET
